Paper: PMC7131892 (part 209 of 222)
Gene lists read by software from the paper's tables and supplementary files (Rummagene). Names were converted to human gene symbols, whatever the organism studied; row order is not kept.

Column: NIHMS1554664-supplement-Sup_DataSet_6.xlsx-GO_Astro_PD-Unnamed_148
Genes (34): ADCY3, AGL, BTBD3, CAMK2D, CD36, CISH, CXCL13, DCUN1D4, FAM3D, GADD45A, GPI, HAVCR2, IFNA2, IFNL1, IL1B, ITGB1BP1, MACROH2A1, MAPK7, MTA2, NCAPD3, NOTCH1, NPM1, PDGFA, SELENOM, SEMG2, SMAD4, SOCS2, SPOP, SPRY2, TCP11, TMEM150B, TNFSF9, TRPC6, ZSWIM2

Column: NIHMS1554664-supplement-Sup_DataSet_6.xlsx-GO_Astro_PD-Unnamed_149
Genes (34): ANKRD1, BECN1, CHAD, DNAH8, DUSP4, EEF1AKMT1, FGF18, FOXA2, GIGYF2, HMGB1, HTRA2, IFNE, ITM2C, LAMTOR3, LHCGR, MTOR, PDGFC, PDGFRB, PLK1, POU4F2, PRKAG1, PSMB6, RHOQ, RNF11, RNF149, SEMG1, SLAMF1, SYT11, TESPA1, TGFB1, THBS1, UBE2J1, VCAM1, ZNRF2

Column: NIHMS1554664-supplement-Sup_DataSet_6.xlsx-GO_Astro_PD-Unnamed_150
Genes (34): ADA, ATP23, ATPSCKMT, BCL11A, BEND6, CARD16, CCR7, CD33, CPEB2, DCST1, ENTPD1, GAS6, GPR62, ITM2B, ITSN1, KAT2B, LAMP1, MAPK10, MBD5, MSTN, NENF, OPN5, PAK1, PIN1, PSMA5, RAC1, SERPINB6, SPART, STAT1, STC1, TARDBP, TGFBR2, TNIP1, WWP1

Column: NIHMS1554664-supplement-Sup_DataSet_6.xlsx-GO_Astro_PD-Unnamed_151
Genes (33): ADIPOR1, ANXA7, ARRB1, BBS2, BTBD2, C3, CCN2, CDK12, CPNE1, DAZAP2, DRD2, EDNRB, EGFR, GH1, GNA13, GNAI1, IFNA10, IGF1R, IL15, IL27, IL33R, IL6, KBTBD4, LGR4, MAPK8IP1, PDCD10, RAP2B, RAPGEF2, RIT2, RNF25, SUV39H2, USP21, ZBTB1

Column: NIHMS1554664-supplement-Sup_DataSet_6.xlsx-GO_Astro_PD-Unnamed_152
Genes (33): ARAP3, ATM, CARD11, CCND1, CST8, DAPK3, DDX4, EFNA5, FBXO40, FGF23, FHL2, GPX1, GRK4, HLX, HSPBP1, IL40, ITGA2, KDELR2, KDR, KNSTRN, MFHAS1, MINDY1, MMRN1, MYOG, PDPK1, PI15, PLPP3, RAB3D, RAD17, RNF114, SIAH3, SLC9A9, WNT5A

Column: NIHMS1554664-supplement-Sup_DataSet_6.xlsx-GO_Astro_PD-Unnamed_153
Genes (32): AKT1, AMBRA1, ANAPC10, ARPP19, ATP6V0A2, BMP10, CDYL, GCHFR, IFNA2, IL10, INS, LAX1, LRRC19, MAP4K2, MKKS, MTHFS, NOTCH1, NRARP, PLEK, PODXL, PRKAR2A, PSMF1, PTK2B, RAB3A, RPS27A, SLF1, TGFB3, TNFRSF11B, TRMT44, TRPC3, USP17L2, VEGFC

Column: NIHMS1554664-supplement-Sup_DataSet_6.xlsx-GO_Astro_PD-Unnamed_154
Genes (33): ABCA1, APIP, ASXL2, AVPI1, CAPN10, CCNB1, CPTP, CSTL1, CTSV, DYNLRB1, E2F8, FOXA1, HMGB1, INHBA, IRF7, MADD, MAPKAPK3, MC1R, MED30, NFE2L2, PARP9, PBK, PIK3CG, PNP, RBCK1, RNF20, SERPINA10, SMARCA5, SOCS3, STXBP1, TGFBR2, UBC, ZMYM2

Column: NIHMS1554664-supplement-Sup_DataSet_6.xlsx-GO_Astro_PD-Unnamed_155
Genes (32): ADAMTS18, ANXA3, AQP3, ATG14, CD81, CIB1, CLASP2, CNPPD1, COPS7B, CSNK1G1, CST11, DRD2, EPO, ERRFI1, HECTD3, HNRNPU, ITPR1, LRRK2, PDAP1, PIMREG, PTPN22, PYDC2, RANBP6, RNF183, SEMA4A, SEPTIN7, TDRD9, TEK, TLR4, TOX, TWIST1, WDTC1

Column: NIHMS1554664-supplement-Sup_DataSet_6.xlsx-GO_Astro_PD-Unnamed_156
Genes (32): ADA, ADAMTS9, APC, CALCA, CCNA2, CDKN2C, CR1, DYNC2I1, EDNRA, FEZF2, FLRT2, FOLR2, HECTD2, IL33, IMPDH1, INS, LEF1, LILRB2, LITAF, NEUROG3, NR1D1, PARK7, PAXIP1, PCID2, PDPK1, PPIL1, PRKACB, SGO1, SIK2, STK25, TIRAP, TNFSF11

Column: NIHMS1554664-supplement-Sup_DataSet_6.xlsx-GO_Astro_PD-Unnamed_157
Genes (31): ADAM8, ANKK1, AUTS2, BTRC, CAMKK2, CCL21, CCL25, CYSLTR2, DTX1, EPHA4, FAF1, GATA6, HCRTR2, HDAC1, HSP90B1, IL27, MAU2, MVB12B, NFAM1, OBSL1, PDE6H, PKLR, PKN1, PRDX5, PRKCG, PSMA2, RNF20, SORBS3, TAS2R4, USP53, ZC3H12A

Column: NIHMS1554664-supplement-Sup_DataSet_6.xlsx-GO_Astro_PD-Unnamed_158
Genes (32): ADAM17, AP2A1, ARIH1, ASH1L, BCL2L12, CARD18, CD27, CDC16, CDK1, ERG, GP1BA, INHA, ITGA2, LAMTOR2, MCHR1, MIS18A, NINJ1, PARP1, PIK3R5, PREX1, PRR5L, PTGES3, PTK2B, PTPRR, RNF6, SKP2, SLC27A4, SPN, THBS1, TLR2, TLR9, TSPAN14

Column: NIHMS1554664-supplement-Sup_DataSet_6.xlsx-GO_Astro_PD-Unnamed_159
Genes (30): ACVR1B, ADRA1A, AGTR1, ARHGEF2, BMPER, CDKN1B, CHMP2A, CNKSR3, CPNE5, CREB3L1, CUL5, DCLK2, GADD45A, IFI6, IFNA1, IFT22, IL21, NOD2, PAXBP1, PDK1, PREX1, PSMD3, RARA, SCAMP5, SDF2L1, SOCS1, SORL1, TMBIM6, TNIP1, VAV1

Column: NIHMS1554664-supplement-Sup_DataSet_6.xlsx-GO_Astro_PD-Unnamed_160
Genes (30): AKAP13, ANGPT1, CD27, DNAJB9, EEF2, FLOT2, GRHL3, IAPP, INKA1, INPP5F, IVNS1ABP, JCAD, LATS1, MDM2, MINDY3, P2RX1, PLCG2, PMEPA1, PPIG, PRKACB, PZP, RAG1, RFC5, RGS2, RREB1, SERPINA10, SMO, SRD5A1, SUV39H2, WDR4

Column: NIHMS1554664-supplement-Sup_DataSet_6.xlsx-GO_Astro_PD-Unnamed_161
Genes (30): AKTIP, AMOTL1, AP3B1, AUTS2, CDC42BPG, CDKN1A, EIF4E2, F13B, HERC2, IFNG, ITGAV, KPNB1, MAPK8IP1, MFN2, MTOR, NRG3, OPN1SW, PDPK1, PIK3R1, PLOD2, PRKCA, PRMT2, RAB11FIP4, RAP2A, RGS4, SLC48A1, TRAF2, UBC, WARS1, ZNF354A

Column: NIHMS1554664-supplement-Sup_DataSet_6.xlsx-GO_Astro_PD-Unnamed_162
Genes (30): CBFA2T3, CHTOP, CRHBP, CXCL10, DUSP26, ELK4, FLCN, HAUS8, HCRTR1, ID1, IFNA7, IL1B, KSR2, NR4A2, PIF1, PROX1, PSMD11, RAB5A, RGS2, RNF181, RTN4RL1, SERINC1, SLC40A1, SPACA3, SPRED1, TANK, TTBK2, UBA52, USP12, WFIKKN1

Column: NIHMS1554664-supplement-Sup_DataSet_6.xlsx-GO_Astro_PD-Unnamed_163
Genes (30): ADAM9, CDC16, CPTP, CXCR4, DDAH1, DGKQ, EIF2AK3, ENPEP, EPHB1, EXOSC6, FOXA2, FURIN, HENMT1, HEXIM1, INO80C, NPM2, P2RY12, PHIP, RAB5C, RGS4, RHOJ, SAG, SASH1, STAM, STK11, TMEM129, VAV1, VAV3, VIL1, VPS4A

Column: NIHMS1554664-supplement-Sup_DataSet_6.xlsx-GO_Astro_PD-Unnamed_164
Genes (30): AIRE, APP, ATOH8, ATP6V1B2, DDA1, DERL1, ELOC, FLRT3, GBP1, GFI1, HIP1, IFNA14, IQGAP1, KIF3A, MAPK14, MYH10, OMG, OTULIN, P2RY1, PDGFC, PLEKHM1, PPP3CA, PTPN22, RAMP3, RTN4RL2, TIAM1, TNFAIP3, TP53RK, UBE2V2, VAT1

Column: NIHMS1554664-supplement-Sup_DataSet_6.xlsx-GO_Astro_PD-Unnamed_165
Genes (30): AKT1, ALDOC, CCNA1, CCND3, EFNA1, FGD3, FGF18, FMN2, GLIPR2, GRK2, IFNA13, KIRREL2, LONRF2, MEIOB, MGMT, NOL3, PEX5, PIK3R1, PKD2, POMT1, POR, PRKAR1B, RBM15, RIPK1, STAR, STMN1, TLR9, TUBG1, UCHL1, VTCN1

Column: NIHMS1554664-supplement-Sup_DataSet_6.xlsx-GO_Astro_PD-Unnamed_166
Genes (30): ADCK5, ARRB1, ATP6V0D2, BCL10, CCND2, FLRT1, GNA12, IFNA17, IL6ST, KCNMA1, LAMTOR3, LRRC66, MACF1, NODAL, NPHP4, NUMB, NUP58, PKN1, PRPSAP2, PSMA8, PTEN, PTK2, RNF34, SPINK2, TAL1, TDRD5, TICAM2, TXNDC12, UBE4B, VEGFA

Column: NIHMS1554664-supplement-Sup_DataSet_6.xlsx-GO_Astro_PD-Unnamed_167
Genes (30): ADORA2A, AK3, ALKAL2, ATG14, BACH1, CDK7, DPY30, EDN3, EIF4EBP2, HAS2, IFNA4, IL12B, IL2RA, NFKB1, NPTN, PLK3, PRL, PSME3, RBBP4, RNF139, RPTOR, SMAD6, SPATA6, SSTR1, STK11, TGFB3, UBAP1L, USP43, VIL1, XCL1

Column: NIHMS1554664-supplement-Sup_DataSet_6.xlsx-GO_Astro_PD-Unnamed_168
Genes (30): APP, ARL8B, ARRDC3, AVPI1, BRAF, CDKN2D, CHMP4A, CNGA4, DBT, DUSP10, ETS1, IFNA5, INCA1, KPTN, MANBA, OTUD6B, PELI3, PIN1, PRKCE, PYGO2, REL, RELA, RNF6, SELENOS, SESN3, SH3RF3, SHLD3, SRP14, UNC5CL, USF1

Column: NIHMS1554664-supplement-Sup_DataSet_6.xlsx-GO_Astro_PD-Unnamed_169
Genes (30): ADORA2A, ALKAL1, ANXA1, BRSK2, BST1, DOK4, DUSP1, EGLN3, GUCY2D, IFNA16, IGF1R, INS, ITPKB, KDR, KLRF2, LRPPRC, MCC, NEUROD1, PAK1, PINK1, PRLR, PSRC1, RNF26, RPL11, SDF2, SHC1, SLC6A19, TNFAIP3, USP25, WDR82

Column: NIHMS1554664-supplement-Sup_DataSet_6.xlsx-GO_Astro_PD-Unnamed_170
Genes (29): ABI2, ADAM19, ATR, BST2, BTBD3, C12orf76, CASQ2, CPLANE2, DGKZ, FGFR4, FURIN, GH1, GMFB, H3-3A, HSPA8, HSPD1, IL1B, LIF, MTCL2, PELI3, PRMT9, PTEN, RAD50, SOX5, STC1, TNFSF11, USP16, WDTC1, YWHAH

Column: NIHMS1554664-supplement-Sup_DataSet_6.xlsx-GO_Astro_PD-Unnamed_171
Genes (28): ADRM1, ALOX15, ANP32E, APC, BABAM2, BMP2, CCNE2, CDC42EP1, CHRNB2, DUSP4, FBXO44, FOLR3, FOXO1, HAVCR2, INKA2, LEP, MMRN2, MSL2, NFKBIZ, NPEPPS, PARP9, PDE6A, PKD2, PPP2CA, PRDM9, PRKRIP1, PYGO2, SERPING1

Column: NIHMS1554664-supplement-Sup_DataSet_6.xlsx-GO_Astro_PD-Unnamed_172
Genes (28): ADRA2A, ATP6V1G3, ATP8A2, CBL, CCR7, CD36, CDK4, CLK2, CSNK1D, ENSA, EOMES, FGF1, GABARAPL1, HIP1R, JUP, LMNA, LRRC4, PIK3R1, PSMD4, PTK2B, SCIMP, SCO1, SPRED2, STRIP2, UBE2B, UBE2C, UCP3, VIRMA

Column: NIHMS1554664-supplement-Sup_DataSet_6.xlsx-GO_Astro_PD-Unnamed_173
Genes (28): BAP1, BTBD2, CALM1, CDKN2D, COMMD9, CYGB, DOCK1, ESPL1, FER, FGF19, FOXC2, ITGB1BP1, MAP3K19, MAPK8IP1, METTL2B, MKLN1, OAZ3, P2RY2, PDE6B, PDGFRB, PRMT1, PSMB4, PSME3, RAG2, RNPEPL1, TESPA1, TMBIM6, TSLP

Column: NIHMS1554664-supplement-Sup_DataSet_6.xlsx-GO_Astro_PD-Unnamed_174
Genes (28): AJUBA, BAIAP2, CAMK2N1, CEP20, CHN1, CXCR4, HSPBP1, ITPR1, JUN, LRRTM3, LRTM1, MAP2K2, MIP, NEK3, NIM1K, PBRM1, PDCD10, PDE3B, PSMC2, RAF1, RB1, SRD5A1, TCIRG1, TRAF6, TRIM67, TRMT10B, TTBK1, VCAM1

Column: NIHMS1554664-supplement-Sup_DataSet_6.xlsx-GO_Astro_PD-Unnamed_175
Genes (27): AGAP3, ATF3, CAPN2, CKAP2, CUL4A, GNAT2, GRIN1, H2AZ1, HASPIN, LAX1, MLEC, NR4A2, NSD1, PAK1, PIK3R1, PLA2G5, PPARG, RAC1, RACK1, SLC7A11, SLIT2, SNX6, SVBP, TRIM32, TTBK2, UBE2O, WNT5A

Column: NIHMS1554664-supplement-Sup_DataSet_6.xlsx-GO_Astro_PD-Unnamed_176
Genes (28): ANAPC2, APOE, BMAL1, CALR, CDKN2C, CHRNA10, CRHBP, FLI1, GSTM3, IL6, JOSD2, LRRC3C, LTA4H, MAPKAP1, METTL3, NEK10, NPPC, PID1, PML, PRKAR2A, RPS3, SERPINF1, SETDB2, SNCA, TNFRSF19, TSSK6, TYMS, WDR82

Column: NIHMS1554664-supplement-Sup_DataSet_6.xlsx-GO_Astro_PD-Unnamed_177
Genes (28): ADORA1, AOPEP, ATP6V1C1, BRIP1, CASP9, CCR1, CDKN1C, CEP43, CGAS, DET1, DGKE, DZIP1, ECT2, FKBP1B, GAK, GATA2, GATAD2A, HLX, IQGAP2, KDR, LTBR, MTHFR, PKN1, RNF122, RNF152, SENP3, TIRAP, UNC13A

Column: NIHMS1554664-supplement-Sup_DataSet_6.xlsx-GO_Astro_PD-Unnamed_178
Genes (28): ADGRB1, AURKB, CAND1, CBFA2T3, CCNB1, CD226, CKS2, GHRL, HELLS, HNF1A, IL10, KMT2D, LIF, MAP1LC3B, MAPKAPK3, NQO1, OLFM1, PTGES2, SAP30L, SMC2, SPINK5, SPRY1, TCL1B, TGFBR2, TNFAIP8, TRIM72, UBASH3B, UBXN1

Column: NIHMS1554664-supplement-Sup_DataSet_6.xlsx-GO_Astro_PD-Unnamed_179
Genes (28): ACVR2B, ADIPOQ, AJUBA, APOE, APPL1, ARRB2, CAMSAP1, CCBE1, CCL21, CCNL2, CEP162, CLK3, DCTN3, EDEM1, EDN3, FABP1, HAND2, IL18, LAMTOR5, PCMTD1, PRKCA, PTGES, PTPN6, RAD21, SFRP5, SPINK7, UBE2U, USP24

Column: NIHMS1554664-supplement-Sup_DataSet_6.xlsx-GO_Astro_PD-Unnamed_180
Genes (28): ADAM8, AHI1, ARIH2, CDKN1A, CDKN2A, CSNK1A1L, DUSP1, EMILIN1, FRK, GORASP1, IRGM, ITGA2, KIF13A, KIF3A, MAS1, MYSM1, NCK1, NGF, NPFFR1, NPY5R, RNF138, SHC2, SLC8A1, SVEP1, TACSTD2, TET2, TP53, WNT3A

Column: NIHMS1554664-supplement-Sup_DataSet_6.xlsx-GO_Astro_PD-Unnamed_181
Genes (28): ARAP3, ARMC9, ASAP1, CLDN3, CLOCK, CRB2, CYRIB, DIAPH1, F2RL1, GADD45G, GAS6, GNA14, IL1B, ITGAV, LCMT2, MAPK14, MLLT1, NEK4, NSD1, NUMA1, PAK2, PRKD1, ROCK2, RPL11, STRADA, UBE2N, USF1, USP1

Column: NIHMS1554664-supplement-Sup_DataSet_6.xlsx-GO_Astro_PD-Unnamed_182
Genes (27): ADIPOR1, ANKRD2, AQP3, BCL10, BMP2, BMPER, CEP85, CIB1, CIB2, CSN2, DBI, DGKI, EPO, GCG, HSF1, HSPH1, IL21, KIF23, LMTK1, MAP1B, METTL15, NLRP3, NOTCH1, RNF186, UBQLN1, VNN1, WNT3A

Column: NIHMS1554664-supplement-Sup_DataSet_6.xlsx-GO_Astro_PD-Unnamed_183
Genes (27): ABRAXAS1, ATP6V0D1, CCDC88A, CD27, CDC50A, ENAM, EPHA7, GDF15, GMFG, GPER1, GRIA1, KCNJ11, KNL1, LRRC4C, MAP2K2, NR2F2, ODF2, OS9, PAFAH2, PAXIP1, PRKACB, PRKAG1, PRKCB, RAMAC, SOCS2, TSC1, ZNRF2

Column: NIHMS1554664-supplement-Sup_DataSet_6.xlsx-GO_Astro_PD-Unnamed_184
Genes (27): AKIRIN2, ATXN7, CABP1, CAMK1D, CCT4, DLG4, DUSP4, FAF2, FOS, HAUS2, LATS1, MAP3K10, MDM2, MMP14, MYO7A, P2RX2, PCLAF, PKMYT1, RALB, SCGB1A1, SP1, STOX1, SYK, TPM1, USF1, ZBTB7B, ZNRF3

Column: NIHMS1554664-supplement-Sup_DataSet_6.xlsx-GO_Astro_PD-Unnamed_185
Genes (27): AKR1C3, ARSB, CCL25, CCNT1, CDT1, CLU, DMTN, DNAJB2, HIF1AN, HMGB1, IQGAP1, KIF11, LDLRAP1, MICAL1, PSMD6, RIPK4, SERPING1, SETMAR, SH3BP5, SHC1, SPOPL, SPTBN5, STK25, SYT4, TNFRSF14, TRAIP, WNK2

Column: NIHMS1554664-supplement-Sup_DataSet_6.xlsx-GO_Astro_PD-Unnamed_186
Genes (27): ADRA1A, BABAM2, CDH13, CDKN2D, DYDC1, EPHA4, FCER1G, HDGFL2, HSPD1, IFT172, IL4, KIF20B, LRRC4B, MDM2, NCK1, PRKCB, SEMA4A, SERPINH1, SH2B2, SPRED1, TBK1, TRAF7, TRPV1, UBE2F, USP44, ZC3H12A, ZMYM5

Column: NIHMS1554664-supplement-Sup_DataSet_6.xlsx-GO_Astro_PD-Unnamed_187
Genes (26): ADA, ADCY9, AGT, AJUBA, CD1D, CHEK2, CSRP1, DYNC2LI1, EVL, FRS2, H3-4, HSP90B1, MAPK8IP1, NIT2, NKD2, NUDT15, PARK7, PDPK1, RAF1, SENP2, SPINT4, TRMT61B, UBE2G2, VPS25, WASF3, ZNF365

Column: NIHMS1554664-supplement-Sup_DataSet_6.xlsx-GO_Astro_PD-Unnamed_188
Genes (27): ARL3, ARMC8, BAP1, BMI1, CD1A, CDK10, CDKN1C, DMTN, KANK2, LAX1, MYH10, NF1, PHB1, PPP1R1B, PPP1R1C, PRKCI, RAP1A, SCUBE1, SERPINE2, SHPRH, SKAP1, SMAD3, TRIM5, TSLIG3B, UBOX5, UGGT1, USP8

Column: NIHMS1554664-supplement-Sup_DataSet_6.xlsx-GO_Astro_PD-Unnamed_189
Genes (27): CD1C, CDC25A, CIDEB, COPRS, CRIM1, ECPAS, EGFR, ERBB2, FCER1G, GUCA1C, ING5, LAMTOR2, MAPK11, MTOR, NKX3-1, NKX6-1, NOD2, PODNL1, PRKAA1, PRKN, SEPTIN11, SHC2, SPART, SRC, TWIST1, VAV2, WNT5A

Column: NIHMS1554664-supplement-Sup_DataSet_6.xlsx-GO_Astro_PD-Unnamed_190
Genes (27): ADAMTS13, APOE, ASB15, CCNG2, CD1B, ENDOG, GADD45A, HR, INPP5K, KLF15, MBIP, MNS1, MTOR, OPA1, OPTN, POSTN, PRKG1, PSCA, RNF123, RUNX1, SNX4, SSTR4, TANK, TOR1A, TRMT112, VAV1, ZNRF1

Column: NIHMS1554664-supplement-Sup_DataSet_6.xlsx-GO_Astro_PD-Unnamed_191
Genes (27): ACAA2, AKT1, BBS7, BIN1, CD1E, CDC20, CHI3L1, DAB2IP, EPHB2, FOXP1, GADD45G, GPS2, GRK1, ITIH2, MAP3K3, MFHAS1, OTUD4, POLR3D, PREX1, PRKCD, RYR3, SERPINF2, SH2B2, SYCP3, TDRD12, TNFRSF13C, UBE2H

Column: NIHMS1554664-supplement-Sup_DataSet_6.xlsx-GO_Astro_PD-Unnamed_192
Genes (27): ACTR1B, BCL10, BMPR2, CACNB3, CD3E, CSNK1G2, DERL1, DSTYK, ERLIN2, ICOSLG, ING2, KLF4, NEK2, NPNT, OTOP1, RB1, RNF220, SBK2, SLC27A1, SNAI1, SPOCK1, TOMM40L, TRMT10C, TTLL8, USP49, ZBED3, ZNF385A

Column: NIHMS1554664-supplement-Sup_DataSet_6.xlsx-GO_Astro_PD-Unnamed_193
Genes (27): ANGPTL4, ANP32B, CAST, CCN1, EPHB2, FGF7, FOXK1, FOXO1, GCGR, GDF15, GPER1, HLCS, IL33, ITGB2, KL, LGALS9, MAPK12, NGF, NHLRC1, POC1B, PROX1, PSMD14, RAB6A, STAMBP, STAT3, TREML1, ZNF580

Column: NIHMS1554664-supplement-Sup_DataSet_6.xlsx-GO_Astro_PD-Unnamed_194
Genes (27): ABTB3, CASTOR1, DUSP26, GCA, KDM1B, KRAS, LRP4, MAP2K1, MAP3K10, MTHFR, MYC, NEDD1, NPR2, OPRL1, PDPN, PLAA, PRKACG, SBK1, SEPTIN12, SH3RF2, SIN3A, STK11, SYNJ2BP, VASN, VHLL, XCL1, ZBTB7B

Column: NIHMS1554664-supplement-Sup_DataSet_6.xlsx-GO_Astro_PD-Unnamed_195
Genes (27): ADSL, AGO4, BRD3, CACUL1, CD109, CHRNB2, DDIT4, DMAP1, DUSP10, EMP2, H3-3A, IL1B, IL33R, IRAK2, ITGB2, KATNB1, KIF14, LRRK2, MEN1, RGS14, RIPK1, RNF222, RNF38, SESN2, TCHP, TSHR, VCP

Column: NIHMS1554664-supplement-Sup_DataSet_6.xlsx-GO_Astro_PD-Unnamed_196
Genes (27): BBS4, BEND3, CCDC50, CCNB1, CRIPTO, FCRL3, FLRT3, FTCD, GJB2, GPR183, IL18RAP, ITPKB, KIF2B, LATS1, MTCH1, OTUD1, PDE6D, PDXP, PKD2, PRKCD, PTPN22, PWWP2A, RBPJ, RNF144B, SIAH1, STK40, WDR36

Column: NIHMS1554664-supplement-Sup_DataSet_6.xlsx-GO_Astro_PD-Unnamed_197
Genes (26): ABRAXAS2, ANXA1, ARRB1, BCL2L12, CCND2, CDK1, CLTC, HSPD1, INSL3, METAP1, NOTCH2, P2RY1, PELI1, PTH1R, PTPN22, QPCT, STK31, SUZ12, TIMP4, TNFSF13, TRAF7, TSC1, UBASH3B, UGT1A1, ULK3, ZNF354A

Column: NIHMS1554664-supplement-Sup_DataSet_6.xlsx-GO_Astro_PD-Unnamed_198
Genes (27): ADGRB3, ANXA5, APC, BGLAP, CHD7, DAPK1, DGKI, FBXL22, FLRT1, FSHR, GAREM1, ITGB1BP1, MAML1, NFKBIZ, NGF, NSUN3, PDCD6, PDPN, PI15, PPP1R1B, PSMC3, QSOX1, RNF121, SEPTIN12, UBB, UCHL1, VWA2

Column: NIHMS1554664-supplement-Sup_DataSet_6.xlsx-GO_Astro_PD-Unnamed_199
Genes (27): AP2M1, CABP1, COL8A1, EPHA7, FBN1, H1-8, HDAC3, IL23R, ITGA2, ITGB3, KIDINS220, MAP1LC3B, MAPKAP1, MIB2, NEK5, P2RY11, PKHD1, RAF1, SDCBP, SENP8, SORL1, STXBP3, TAOK3, TRAP1, TRH, TXNL4A, USP25

Column: NIHMS1554664-supplement-Sup_DataSet_6.xlsx-GO_Astro_PD-Unnamed_200
Genes (26): CAPRIN1, CASP1, CAVIN3, COPS2, DRC4, DYRK2, F2RL1, HECW2, INS, KCNK3, MAP3K5, MLLT3, NCK1, PLD6, PRDM15, PRKAA1, PRR5L, RAP1A, RNF20, ROCK2, SFRP2, SSTR5, STXBP4, TGFB3, TOPORS, VCAM1

Column: NIHMS1554664-supplement-Sup_DataSet_6.xlsx-GO_Astro_PD-Unnamed_201
Genes (25): APOA2, AVPI1, BBS7, C5AR2, CCDC40, CDK4, CMTR2, GRK6, HINFP, INPP5K, ITGA7, KIF2C, KLKB1, LAMTOR2, MAP2K5, MYO10, NLRP3, PDGFD, PIN1, PRKCB, PTEN, RRAGA, TAF10, TM2D1, WWP2

Column: NIHMS1554664-supplement-Sup_DataSet_6.xlsx-GO_Astro_PD-Unnamed_202
Genes (25): BAG4, CD58, CEP131, EHMT1, FPR2, GPS2, IHH, LIF, MDM4, NDEL1, PDGFRA, PEX19, PIK3R1, PPP1R1A, PROK1, RNF185, RPS6KL1, SEMA4F, SHH, TADA2B, TEK, THBS1, USP19, USP54, WFDC8

Column: NIHMS1554664-supplement-Sup_DataSet_6.xlsx-GO_Astro_PD-Unnamed_203
Genes (25): APP, ARNT2, BCL2L10, CCAR2, CD2, COL1A2, ENSA, EPHA1, EPHB2, FGG, FZD5, KLB, LRRC4, MARS1, PKIB, PLXNC1, PRICKLE1, RELA, SETD2, SMAD3, SMURF1, TCP1, TGFBR2, TLK1, TNFRSF14

Column: NIHMS1554664-supplement-Sup_DataSet_6.xlsx-GO_Astro_PD-Unnamed_204
Genes (25): AKT1, CCKAR, CDC42BPB, CGNL1, CRK, DFFA, DOCK5, FGA, HAVCR2, KRAS, LEF1, MASTL, MBD6, MICAL1, NDNF, POGZ, RAC1, SKI, SLAMF1, SMARCC1, SPTA1, TDRKH, TMTC3, UBE2J1, YWHAZ

Column: NIHMS1554664-supplement-Sup_DataSet_6.xlsx-GO_Astro_PD-Unnamed_205
Genes (25): APBB2, CD27, CFAP74, CSTB, CTLA4, CUL4A, ELL3, FGB, FZD6, IGF2, LTN1, MEN1, MTOR, NIBAN1, OTUB1, PINK1, PRDX6, RSU1, SATB1, SDE2, STAT5B, TAOK3, TBR1, TNFSF11, VEGFB

Column: NIHMS1554664-supplement-Sup_DataSet_6.xlsx-GO_Astro_PD-Unnamed_206
Genes (25): ARF1, CCNB1, CD36, CDKN2D, CHRNB4, COPS6, DZIP3, ERMN, GRK5, HSD17B12, HSPH1, ICOS, LEMD3, LMBRD1, LRPAP1, LRRC3, MST1, NDUFS2, P2RY6, PML, PRKACB, PWP1, SERPINA10, SETD3, SYK

Column: NIHMS1554664-supplement-Sup_DataSet_6.xlsx-GO_Astro_PD-Unnamed_207
Genes (25): BCL2L2, CDK7, CTSD, DET1, EGR1, EXO1, GPR161, IL15, ITGA2, LCN1, MAP3K3, MDFIC, NELFA, PJA2, PLK3, PML, PRKACG, PTEN, PTPRJ, RAB31, RHOB, SKIL, SPRY2, UBE2Z, USP39

Column: NIHMS1554664-supplement-Sup_DataSet_6.xlsx-GO_Astro_PD-Unnamed_208
Genes (25): AJUBA, ANKRD6, BMPR2, CALM2, CCL11, CD34, CEP170, CHAD, CLEC1B, CLU, CTBP2, ENPP2, F2RL1, FURIN, GID4, IRAK2, MMP8, NAE1, PAK1, PGGT1B, PPP1R35, PRMT3, STAT3, TNIP2, TRIM71

Column: NIHMS1554664-supplement-Sup_DataSet_6.xlsx-GO_Astro_PD-Unnamed_209
Genes (25): ADRB2, ANKRD53, ARRB2, CAMK1, ENHO, ERAP1, HPS6, KLF4, LEP, MAP3K7, NOL3, PLAA, PRPSAP1, PSEN2, RAG2, RASGRP1, RPS3, SEC14L1, SETD4, SHH, TNFRSF10B, TRIM59, TSSK1B, TTR, UBE2J2

Column: NIHMS1554664-supplement-Sup_DataSet_6.xlsx-GO_Astro_PD-Unnamed_210
Genes (25): ARRB2, CBS, CCL19, CHRNA10, CSNK1D, CSNK1E, DAB2IP, DPPA3, ERAP2, GPR55, ILK, INO80E, IRAG2, IRS1, ITIH3, NPPA, PEDS1, PKP4, PROP1, PSRC1, PTK2B, SYK, TUBB2B, VEGFC, WDPCP

Column: NIHMS1554664-supplement-Sup_DataSet_6.xlsx-GO_Astro_PD-Unnamed_211
Genes (25): ADRA1A, ANAPC11, CAMK2N1, CHRNA7, CHRNA9, CNR1, DOCK1, DYNC1LI1, EDAR, FOLR2, GPS1, NPHP1, PCSK9, PMAIP1, PRKCB, PTPN22, RAG1, SBK3, SH3BP4, SMAD2, SQSTM1, TET3, TLR4, TRPC6, UBE2V1

Column: NIHMS1554664-supplement-Sup_DataSet_6.xlsx-GO_Astro_PD-Unnamed_212
Genes (24): APOE, APP, ARG1, ARK2C, ASB16, AVPR1A, CENPC, CLEC4D, CNGA3, FBLL1, HRAS, IL18, LRRTM1, MYC, NGF, NME2, OTUD3, PILRB, POLE, PTK2, RDX, SPRY2, UCP3, VKORC1

Column: NIHMS1554664-supplement-Sup_DataSet_6.xlsx-GO_Astro_PD-Unnamed_213
Genes (24): AKT1, ANK3, AP1G1, ARRB1, AXL, CSNK2A3, DUSP19, EPO, FBXO15, GPNMB, JUN, KIDINS220, NLRP6, NOLC1, OTUD7A, PARP6, PAX5, PDGFC, PIK3CA, SPAG16, UBXN1, UCP2, VAMP8, YWHAG

Column: NIHMS1554664-supplement-Sup_DataSet_6.xlsx-GO_Astro_PD-Unnamed_214
Genes (21): ADAM8, APBB1, BNIP3, CCNH, CDCA5, CXCR4, IL6, ITPKA, JAK1, MISO1, MPHOSPH8, NLRP12, PMAIP1, SERPINF2, SESN2, SIK2, SORL1, STAT6, STBD1, USP38, ZNF354B

Column: NIHMS1554664-supplement-Sup_DataSet_6.xlsx-GO_Astro_PD-Unnamed_215
Genes (23): ACTR2, AKT1, APC, BCL10, CCL28, CHRNA7, COL6A3, DBNL, HNRNPA2B1, IRF2, LRRC4B, LYAR, MTHFR, NOD2, PLA2G1B, RAB14, SMAD6, SMC6, STRA8, SUZ12, TPP1, USP50, WDR5

Column: NIHMS1554664-supplement-Sup_DataSet_6.xlsx-GO_Astro_PD-Unnamed_216
Genes (22): AGTRAP, ANXA7, CCN1, COL3A1, DAB2IP, DMP1, EMILIN1, FZD5, GALR1, H1-8, IGF2, INSR, NCAPG2, NR4A3, PIWIL2, PKN1, PTPN2, RPL11, SELENOS, SERPINI1, TAOK3, USP47

Column: NIHMS1554664-supplement-Sup_DataSet_6.xlsx-GO_Astro_PD-Unnamed_217
Genes (23): AXL, BIN3, CDK1, DCDC2, ECM1, MC4R, MDFIC, MSTN, NCKAP1L, NPC2, P2RY12, PER1, PODNL1, PSMA5, PYHIN1, SEMA7A, SLC25A33, TBC1D10C, TH, TLR4, UCN, UTRN, ZNF335

Column: NIHMS1554664-supplement-Sup_DataSet_6.xlsx-GO_Astro_PD-Unnamed_218
Genes (22): AP1AR, CCL21, CEP78, CHMP7, COP1, CTR9, CYRIB, DTX3L, GP9, JUN, MAP3K7, MAPK15, NFKBID, OXTR, PFKFB2, PPIB, PRKAA1, PTEN, RGS3, S100A8, UBB, YPEL5

Column: NIHMS1554664-supplement-Sup_DataSet_6.xlsx-GO_Astro_PD-Unnamed_219
Genes (23): ABI3BP, ANPEP, CAMK2N2, CDK4, CYSTM1, DUSP6, EFNA3, ERBB4, HIGD1A, INPP5E, INPP5K, NFRKB, P2RY1, POLR2A, PRL, PRMT6, RIPK1, RPS27A, SDC4, SHROOM3, TERF1, TMIGD2, UBXN7

Column: NIHMS1554664-supplement-Sup_DataSet_6.xlsx-GO_Astro_PD-Unnamed_220
Genes (23): ADIPOQ, ANGPT1, ANKRA2, ANXA5, APAF1, ARRB1, CD320, CDHR1, EDN3, FIGNL1, NEUROG1, NOD2, NOTCH1, NTMT2, PKIB, PPP3CA, PTPN11, RELA, SMAD1, TARBP2, UBXN4, WNT9A, ZFPM2

Column: NIHMS1554664-supplement-Sup_DataSet_6.xlsx-GO_Astro_PD-Unnamed_221
Genes (23): ABCE1, CAB39, CDKN1A, CLU, DRD2, EEF1AKMT2, ESRRA, FADD, FGD4, GPS2, GRIK2, HSPD1, MAP2K5, NRXN1, PARD3, PDGFD, PRKCA, RB1, SLC2A4, SOAT2, SPOPL, TNRC18, USP32

Column: NIHMS1554664-supplement-Sup_DataSet_6.xlsx-GO_Astro_PD-Unnamed_222
Genes (23): ABAT, ADIPOQ, ARL6IP5, CCDC88B, EPX, EREG, FGG, PCMTD2, ROM1, RPS3, SMARCC1, SPINK1, SPRY2, SRP68, TADA3, THBS1, TPM1, TPT1, TSHZ2, UBR3, WARS1, WNT3A, YWHAZ

Column: NIHMS1554664-supplement-Sup_DataSet_6.xlsx-GO_Astro_PD-Unnamed_223
Genes (23): A1BG, AHSG, ASCL2, ASXL1, DBNL, DRD2, EPHB2, F2R, FGB, FLCN, FZD6, GSTM4, IGF1R, IL1B, IL7R, LCMT1, NTRK3, PCDH15, PLCE1, PTTG1, RHBDD1, SATB1, STAT5B

Column: NIHMS1554664-supplement-Sup_DataSet_6.xlsx-GO_Astro_PD-Unnamed_224
Genes (23): ADCY6, BMAL1, BMP2, CAT, CCL13, CSKMT, CXCL13, DAB2IP, FGF2, IL12A, INCENP, KCND2, LMTK2, MTA1, NTRK3, PIK3CD, PPIC, PTEN, RILPL2, SNCA, SSH2, TMF1, VCP

Column: NIHMS1554664-supplement-Sup_DataSet_6.xlsx-GO_Astro_PD-Unnamed_225
Genes (23): ADRB2, ARHGDIA, CCR2, CCR7, CSF1R, DSN1, DUSP26, ENKUR, HSF1, IFNB1, LEP, MARCHF6, MARVELD3, MOAP1, NODAL, PDE5A, PRDX3, RUVBL2, SFRP2, STPG4, TLR4, TNIP2, USP19

Column: NIHMS1554664-supplement-Sup_DataSet_6.xlsx-GO_Astro_PD-Unnamed_226
Genes (23): ABTB2, ATG14, BAG4, CSNK1D, CYP4F11, DLG5, EGF, EP400, GAS6, INPP5D, LATS2, MEN1, NKD2, NPR1, NSUN6, P4HB, PDPK1, PLAU, PTPN2, RIPK1, TADA2B, TNFAIP8, TSC1

Column: NIHMS1554664-supplement-Sup_DataSet_6.xlsx-GO_Astro_PD-Unnamed_227
Genes (23): ARRB1, BRAF, CACNA1A, CKB, FASN, H3C13, HVCN1, JMJD1C, LGALS9, MAP2K2, MAPK8IP3, NCOR1, PLK2, PPP1R36, RCE1, SCLT1, SPINK7, TIPE3, TRMT9B, UCP2, VEGFC, VHL, ZFP36L1

Column: NIHMS1554664-supplement-Sup_DataSet_6.xlsx-GO_Astro_PD-Unnamed_228
Genes (22): ADGRE5, ARRB2, BAG5, BAIAP2, CIB1, CPAP, DIXDC1, FIBP, IL13, NELFA, NLGN1, PDE6H, PIN1, PPARA, PSMD1, PTPN22, RNF145, SORL1, SPRED1, TNFRSF14, TTBK1, WTIP

Column: NIHMS1554664-supplement-Sup_DataSet_6.xlsx-GO_Astro_PD-Unnamed_229
Genes (22): ANK3, APLNR, ARHGAP9, BARHL2, CCT2, CD27, CDKN2A, CHTF18, FFAR4, FOXC2, GPR37L1, HPSE, HSF1, MAP2K5, NCK1, P2RX2, PFKM, PPP1R14D, PTAFR, RMND5B, RPTOR, TOMM20

Column: NIHMS1554664-supplement-Sup_DataSet_6.xlsx-GO_Astro_PD-Unnamed_230
Genes (22): ARIH1, C1QL4, CD14, CD1D, CDC123, DNAI4, DUSP6, GPR183, GSN, LONP1, LRTM2, MORF4L1, NCKAP1L, POT1, RNF44, SAA1, SMAD4, STRIP1, TAOK3, THBS1, TRIM72, VCPIP1

Column: NIHMS1554664-supplement-Sup_DataSet_6.xlsx-GO_Astro_PD-Unnamed_231
Genes (22): C1QTNF1, CCNT1, CRABP2, CRB2, CUL5, DMTN, GPR37, ITGAM, MAP3K12, MRAP2, NCAPD3, NF1, PLCE1, PRDM15, PTPRK, RNF217, RXRA, SERPINB7, SPRY4, TNFAIP6, TRAF6, UMODL1

Column: NIHMS1554664-supplement-Sup_DataSet_6.xlsx-GO_Astro_PD-Unnamed_232
Genes (22): A2ML1, ADA, ADORA2B, AGTRAP, BATF3, CD34, CETN3, CPAP, FSHR, GNA12, MC4R, MDM2, MITF, PARP16, PELI2, PLA2G2A, PSMD2, RIPK3, RUNX1, SERPING1, SIRT3, SYT2

Column: NIHMS1554664-supplement-Sup_DataSet_6.xlsx-GO_Astro_PD-Unnamed_233
Genes (22): AJUBA, AKT1, ALKAL2, AP3S1, BNIP2, HERC5, INSR, MERTK, SELP, SERPINB12, SERPINE2, SERPINH1, SIRT7, SLPI, SMAD2, SMAD3, SOCS5, SRC, TIAL1, TLK2, TNFRSF13C, WDPCP

Column: NIHMS1554664-supplement-Sup_DataSet_6.xlsx-GO_Astro_PD-Unnamed_234
Genes (22): A2M, AKTIP, BCL2, CBLC, CIBAR2, CPNE9, DPP4, EIF3F, ELFN2, ERLIN2, FGF2, GRB2, H3-5, HMGB1, ICOSLG, NTRK3, PPID, PREX1, RPS3, SHC2, TMEM127, TRIM36

Column: NIHMS1554664-supplement-Sup_DataSet_6.xlsx-GO_Astro_PD-Unnamed_235
Genes (22): ALAD, ANAPC1, ANO6, ATP8A1, CABYR, ERO1A, GADD45G, GOLGA4, IQGAP1, NLRP12, NMUR1, OTUB1, PDE5A, PTPN1, PTPN11, RUVBL1, SCG5, SHLD1, SPINT4, SPRY2, SUPT5H, ZBTB7B

Column: NIHMS1554664-supplement-Sup_DataSet_6.xlsx-GO_Astro_PD-Unnamed_236
Genes (22): ACP4, ADIPOQ, AXIN2, CEACAM8, CETN3, CHAD, CLSTN1, CRIM1, DNAAF1, DNAJB12, DUS2, EGF, ITGA5, KSR1, LIMD1, MALT1, MB, NCOR2, SH2B1, SHMT1, SLC27A1, SLC30A10

Column: NIHMS1554664-supplement-Sup_DataSet_6.xlsx-GO_Astro_PD-Unnamed_237
Genes (22): ADCYAP1, ALKAL1, ALOX15, CCSAP, DUSP10, HDAC2, HNRNPU, ITIH2, MAPK8IP3, NLRP7, PRNP, RAD23A, RASGRP1, RYR2, SERPINB6, SLC2A4, SLIT2, SNX9, TANK, THBD, UBC, UBE2V2

Column: NIHMS1554664-supplement-Sup_DataSet_6.xlsx-GO_Astro_PD-Unnamed_238
Genes (22): ABTB3, AHCTF1, C1QTNF12, CALM2, CCL19, CXCL6, GABARAP, GAREM1, GP5, KLF4, MAS1, MCMBP, MTOR, MYO10, PLPP3, PPIH, PPP1R14A, PROM2, RGS3, SPOCK1, SRC, YOD1

Column: NIHMS1554664-supplement-Sup_DataSet_6.xlsx-GO_Astro_PD-Unnamed_239
Genes (22): ARRB2, BCL2L11, C5AR1, CTDSP1, DAB2IP, EPO, GATA2, HES5, MT1G, MYD88, ODF1, OPA1, PDE6H, PDPN, RASA1, RNF144A, SIAH2, SOCS3, SPINT2, STX8, THOP1, WNT3A

Column: NIHMS1554664-supplement-Sup_DataSet_6.xlsx-GO_Astro_PD-Unnamed_240
Genes (22): BUB3, C3, CARD16, CAST, CTDSPL, DUSP6, FBXO4, FGD2, GDF15, GPR22, MINK1, NCOA6, PA2G4, PDGFA, SERPINF2, SHMT2, STAT5B, TLR4, TMEM237, TRARG1, WNT4, ZFPM1

Column: NIHMS1554664-supplement-Sup_DataSet_6.xlsx-GO_Astro_PD-Unnamed_241
Genes (22): ANG, ANGPTL4, ARK2N, C2CD2L, CD93, F2, HSF1, IL23R, LDB1, LRTM1, MAP3K12, MYC, PAK4, PIK3R5, SPAG17, STAT2, STYX, TLR6, TTBK1, USP18, WNT3A, WNT7A

Column: NIHMS1554664-supplement-Sup_DataSet_6.xlsx-GO_Astro_PD-Unnamed_242
Genes (22): ANAPC1, CCN3, CPEB1, EDN2, F2R, FLCN, HEXIM2, HMGN2, IGF1R, LVRN, MAP3K10, NTRK1, PHIP, PRKN, RNF34, RUBCN, SAXO1, SELP, SH3RF1, SOCS1, TNFRSF11A, VCAM1

Column: NIHMS1554664-supplement-Sup_DataSet_6.xlsx-GO_Astro_PD-Unnamed_243
Genes (22): ARHGAP18, ATP6V0A2, CD109, ERBB2, FBXL2, GPR37, KIF5A, LEP, NLRP3, NTRK3, PC, PHB2, PRMT6, PSMD13, RAP1B, RAP2B, RIPK1, SKA1, SLIT2, SYNJ2BP, TRAF7, WFDC13

Column: NIHMS1554664-supplement-Sup_DataSet_6.xlsx-GO_Astro_PD-Unnamed_244
Genes (22): AHSG, ARRB1, BCL2, CFAP418, DMWD, H3C14, IGFBP4, IQGAP1, KIF26B, NODAL, PHB2, PTPRB, RAD51B, RAF1, RMND5A, SEPTIN14, SLC19A1, SP1, TRAF6, UBA52, WFDC12, ZMYM4

Column: NIHMS1554664-supplement-Sup_DataSet_6.xlsx-GO_Astro_PD-Unnamed_245
Genes (22): ADSL, ANXA2, ARPC2, DGKQ, FMN2, GNA12, KSR1, MBD5, MIF, NPPA, PKIG, PPEF2, PRKAA1, SOD1, SORL1, TIMP4, TOMM20, UBR4, UCHL1, USP19, USP7, ZFP36L1

Column: NIHMS1554664-supplement-Sup_DataSet_6.xlsx-GO_Astro_PD-Unnamed_246
Genes (22): ADGRE2, APP, ARHGAP8, ATP6V0C, CEBPB, COL4A3, DLG4, DOCK5, E2F4, EGLN2, HK1, IHH, LCK, LONRF1, MCRS1, MINK1, SART1, SNCA, THBS1, TLR1, USP16, XDH

Column: NIHMS1554664-supplement-Sup_DataSet_6.xlsx-GO_Astro_PD-Unnamed_247
Genes (21): ABAT, BUB3, CHI3L1, CLCF1, FFAR3, GPS1, HMGN1, HYDIN, KIT, LYN, MAP3K6, MAPKBP1, NTRK2, PIK3R5, PINK1, RELA, SFRP2, SUPT3H, TGFBR2, TICAM1, TLR6

Column: NIHMS1554664-supplement-Sup_DataSet_6.xlsx-GO_Astro_PD-Unnamed_248
Genes (20): BCL2L10, CCNB2, DSTYK, FBLN2, FGL2, FZD4, GAS2, GAS6, IRS2, PROK1, RPTOR, SKOR2, TNIP1, TRIB1, TRRAP, USP25, WDR19, WFDC8, YES1, YWHAG

Column: NIHMS1554664-supplement-Sup_DataSet_6.xlsx-GO_Astro_PD-Unnamed_249
Genes (20): ATAD5, ATP13A2, CDC25C, DRC1, EIF4EBP1, GPR149, H3C13, IGFBP3, LRRC4C, PPM1B, PSMD1, PSMD12, RAC2, RFC3, SERPINA9, SH3RF2, SPTA1, TNFRSF11A, XCL1, ZGLP1

Column: NIHMS1554664-supplement-Sup_DataSet_6.xlsx-GO_Astro_PD-Unnamed_250
Genes (20): ACTG1, BUB1B, COPB1, COPS8, CPAMD8, CTLA4, EBF2, EMILIN1, EPHA1, ERBB2, FZD4, GRB2, KRAS, PAK1, PCCA, PRKAR1B, RAB28, SERPINA6, WNT9B, XCL2

Column: NIHMS1554664-supplement-Sup_DataSet_6.xlsx-GO_Astro_PD-Unnamed_251
Genes (20): ADRA2C, CCNB1, CD28, CD68, CDC42EP2, CDKN2B, CFAP251, CHRNA7, CSTB, EPB41, GLMN, GPR21, ICOS, KLHL40, MDM4, MSTN, RAD21L1, S100A7, SLN, SOD1

Column: NIHMS1554664-supplement-Sup_DataSet_6.xlsx-GO_Astro_PD-Unnamed_252
Genes (20): AKT1, ALDOA, CDKN2A, CENPS-CORT, CLTB, CST5, DZIP1L, IL15, IRAK2, LCN1, MAP3K21, MBD5, PROS1, PTPN1, PTPN11, RGS3, RNF111, SLC44A2, SON, UBE2C

Column: NIHMS1554664-supplement-Sup_DataSet_6.xlsx-GO_Astro_PD-Unnamed_253
Genes (19): C9orf72, CALM3, CAMK1, CBLC, CST1, DNAH3, DUSP6, GATA2, ITGA2, MAFF, PSMB10, RPS27A, RPS6KB2, SIGLEC9, SLC30A10, TAOK2, TRAF6, UBXN1, UBXN11

Column: NIHMS1554664-supplement-Sup_DataSet_6.xlsx-GO_Astro_PD-Unnamed_254
Genes (19): ACBD7, ACKR3, DOCK1, EDIL3, EGR3, GP1BA, ITIH3, LBP, MAP3K6, PARD3, PDX1, PKD1L1, PMF1, SERPINB9, SMAD2, SRC, UBA52, VAV3, ZFAND2B
